Source: Rummagene, which extracts columns of genes from supplementary tables. Genes are given as human symbols even where the study used another organism, and not in the table's order.

Genes (214): ACLY, ACP1, ACTG1, ACYP1, ADD1, ADNP, ADSL, AGO2, AHCY, AK1, AKR1C3, AKR7L, ALAD, ALDH16A1, ALDH1A1, ALDOA, ALDOC, ANK1, ANKFY1, ANXA7, AP2S1, APOA1, APOA2, APOB, APOC1, APOC2, APOC4, APOE, APOL1, ARHGDIA, ATIC, BLMH, BLVRA, BLVRB, BOLA2, BPGM, C3, CA1, CA2, CA3, CANX, CAPN1, CARS1, CAT, CAVIN4, CBR1, CCT2, CCT4, CCT6A, CCT8, CENPE, CFB, CFL1, CHMP2A, CLIC1, CUL3, CYB5R3, DBI, DCTN1, DCUN1D1, DDI1, DDT, DERA, DNAJB1, DNAJB2, ENO1, EP400, EPB41, EPB42, ESD, FASN, FKBP1A, FLOT1, FN3K, FSCN1, GAPDH, GCLC, GCLM, GDI1, GDI2, GLO1, GMPR, GPI, GPS1, GPX1, GSTO1, H4C7, HAGH, HBA1, HBB, HBD, HBG1, HMBS, HNRNPA2B1, HPRT1, HSP90AA1, HSPA1B, HSPA4, HSPA8, HYPK, IFT81, ITIH1, ITIH2, KNG1, LANCL1, LCP1, LDHA, LDHB, LTA4H, LXN, MDH1, MPST, MSN, MTPN, MTURN, MYH9, MYO1F, NAA50, NANS, NAPA, NEDD8, NME2, NOP53, OAT, OXSR1, PAK1, PARK7, PCMT1, PDCD6IP, PFKL, PFKM, PGAM1, PGD, PGK1, PGM2, PGP, PIP4K2A, PITHD1, PITPNA, PKLR, PON1, PPIA, PPP1R26, PPP2R1A, PRDX1, PRDX2, PRDX6, PRPS1, PRPSAP2, PSMA2, PSMA3, PSMA4, PSMA6, PSMB1, PSMB3, PSMD1, PSME1, PSMF1, PTGES3, PTPA, PTPN11, PTPN14, RAB5B, RAB5C, RAD51AP2, RAN, RTCA, RUVBL2, S100A12, S100A4, S100A6, SAA4, SELENBP1, SERPINA1, SERPINB1, SGTA, SH3BGRL3, SLC2A1, SLC4A1, SLIT2, SNCA, SOD1, SPTA1, SPTB, STAMBP, STIP1, TAGLN2, TALDO1, TATDN1, TCHH, TCP1, TGM2, THG1L, TKFC, TKT, TPI1, TPM1, TPM3, TPP2, TXN, UBA1, UBA52, UBE2L3, UBE2V1, UGP2, UROS, USP14, USP15, USP5, XPO1, XPO7, YWHAE, YWHAZ, YY1
Column: mmc7.xlsx-Site_quant-Gene_name
Caption: Supplemental Dataset 7

Genes (476): A1BG, AAK1, AAMDC, AASS, ABCB6, ABCF1, ACAP2, ACIN1, ACLY, ACSS2, ACTG1, ADD1, ADD2, ADD3, ADH5, ADRA2A, AFDN, AGFG1, AHSP, AKAP19, ALAD, ALDOA, AMBRA1, AMPD2, ANK1, ANKRD54, ANP32B, AP2A2, APBB1IP, APEH, APIP, APOA2, APOB, APOE, APOL1, APRT, ARAF, ARFGAP1, ARHGAP1, ARHGAP17, ARHGEF6, ARK2N, ARL14EPL, ASAP1, ASL, ASPSCR1, ATG2A, ATG9A, ATIC, ATP11C, ATP2B2, BABAM1, BAD, BAG6, BCAM, BCKDHA, BCLAF1, BDH1, BIN2, BLVRB, BMP2K, BPGM, BRAF, BRD10, BRD4, C1R, C1orf198, C2CD2L, C2CD5, C3, C4A, C9orf40, CA1, CA2, CA3, CALM1, CAND1, CANX, CARHSP1, CAST, CAT, CBX3, CCDC6, CCNL1, CCNT2, CCNY, CCRL2, CCS, CCT3, CD2AP, CD44, CD99, CDY2A, CECR2, CENPF, CEP250, CFL1, CHORDC1, CLEC16A, CLINT1, CLNS1A, COASY, CORO7, CPNE3, CRLF3, CSMD2, CSNK1A1, CSNK1G1, CSNK1G3, CTNNB1, CTPS1, CTTN, CYB5R3, CYBRD1, DBNL, DCAF11, DCAF6, DCX, DDI2, DDX39B, DEK, DENND1A, DENR, DIAPH1, DIS3L2, DMTN, DNAJC17, DNAJC6, DNPH1, DPYSL3, DTD1, DYRK1B, EEF1D, EHBP1L1, EIF3C, EIF3J, EIF3M, EIF4A1, EIF4B, EIF4G1, EIF5, EIF5A2, EIF6, EMD, EPB41, EPB41L2, EPB42, EPN1, EPS15L1, ERMAP, ERP44, ESCO1, F11R, FAF1, FCHO2, FGA, FGD2, FHOD1, FKBP15, FLCN, FLOT1, FLOT2, FN3K, FSCN1, FTH1, G6PD, GAB1, GAPVD1, GBF1, GGA3, GJB1, GK2, GLCCI1, GMPS, GNL1, GPHN, GPS1, GSK3B, GSTO1, GYPC, HBA1, HBB, HBD, HBG1, HBG2, HDAC9, HDGF, HECTD4, HEMGN, HMBS, HNRNPA3, HNRNPC, HNRNPH2, HSP90AA1, HSP90AB1, HSPA1B, HSPB1, HSPBP1, HSPH1, HUWE1, IFRD2, INPP5D, IQGAP2, JPT1, KEL, KHDC4, KIF5B, KLC3, KLC4, KNG1, KPNA1, KPNA3, KPNA4, LARP4, LASP1, LCP1, LMNA, LMNTD1, LPIN2, LSM14A, LXN, MAGED2, MAP1S, MAP2K2, MAP4K4, MARCHF7, MARCHF8, MARCKSL1, MARK2, MARK3, MARVELD2, MATN3, MATR3, MBOAT2, MDC1, MDH1, MFHAS1, MICAL3, MICALL2, MICU3, MPP1, MRI1, MSN, MTHFD1, MTMR12, MTNAP1, MTSS1, MVD, MYH9, MYLK, MYO18A, MYO9B, NCAPD2, NCAPH, NDE1, NEDD4L, NFIA, NME1, NRBP1, NRDC, NSF, OGFR, OPTN, OSBP2, OSTF1, OXSR1, PA2G4, PABIR1, PABIR2, PAK2, PALLD, PANK2, PARS2, PAXX, PCBP2, PCDHB14, PCNA, PCNP, PCSK9, PCTP, PCYT1B, PDAP1, PDCD5, PDHA1, PEA15, PFDN4, PGAM2, PGM2, PGM2L1, PGRMC1, PHGDH, PHKA2, PHKB, PI4K2A, PIEZO1, PKN1, PLEKHF2, PLG, PLPPR2, PML, PPME1, PPP1R7, PPP2CA, PPP2R5D, PRDX2, PRDX6, PRKAR1A, PRKAR2A, PRKAR2B, PRKCD, PRP4K, PRPSAP2, PSMA3, PSMA5, PSMC5, PSMC6, PSMD1, PSMD11, PSMD2, PSMF1, PSMG1, PTGES3, PTPN7, RAB1A, RAB3IL1, RAB8A, RABEP1, RAD23A, RAD23B, RAN, RANBP1, RANBP3, RAPGEF2, RBM39, RBM8A, REXO2, RIC8A, RILP, RNF123, RNF25, RNPS1, ROM1, RPL34, RPLP1, RPS6KA3, RPS6KC1, RPTOR, S100A4, S100A9, SAAL1, SACK1H, SAMD4A, SCAMP2, SCAMP3, SCAMP4, SCFD1, SCRN2, SEC14L4, SEC61B, SEC62, SELENOP, SERINC1, SERPINA1, SERPINC1, SFT2D2, SGTA, SH3BGRL, SH3GL1, SKIC2, SKP1, SLC12A7, SLC14A1, SLC20A2, SLC29A1, SLC2A1, SLC40A1, SLC43A1, SLC43A2, SLC4A1, SMARCC2, SMIM1, SMIM5, SNCB, SNX22, SPAG9, SPP2, SPTA1, SPTB, SPTBN1, SQSTM1, SRI, SRRM1, SRRM2, SRSF1, SRSF10, SSB, SSH3, ST13, STIP1, STK11, STK24, STMN1, STOM, STT3B, STX4, STX7, SUMO4, SVIP, SYNJ1, TAGLN2, TALDO1, TAOK3, TBC1D10B, TCEA1, TCP1, TGM2, THRAP3, TLN2, TMBIM1, TMC8, TMCC2, TMEM237, TMX1, TNS1, TOM1, TPI1, TRA2B, TRDN, TRIM25, TRPC3, TSC22D4, TTLL12, TTN, TXNL1, UBAC1, UBE2O, UBE2V1, UBR4, UCHL3, UFD1, UPF3B, UROD, USP15, USP24, USP5, USP9X, VAMP3, VASP, VCL, VCPIP1, VPS26B, VPS37A, VPS4A, VTA1, WDR20, WDR26, WDR4, WDR44, WDR77, WIPI2, WNK1, WRNIP1, WWC3, XK, XPO1, XRN2, YARS1, YBX1, YBX3, YOD1, ZC3HAV1, ZFYVE19, ZFYVE26, ZNF511, ZNF524, ZZEF1
Column: mmc4.xlsx-Site_quant-Gene_name
Caption: Supplemental Dataset 4

Genes (222): ABRA, ACLY, ACTG1, ACYP1, ADD1, ADD2, ADSL, AHCY, AHSP, AK1, ALAD, ALDH16A1, ALDH1A1, ALDOA, ALDOC, ANK1, ANO9, APEH, APOA1, APOA2, APOB, APOC1, APOE, APOL1, ARG1, ARHGDIA, ATG3, ATIC, ATP2B3, BHLHE40, BLVRA, BLVRB, BPGM, BROX, C3, C4B, CA1, CA2, CA3, CALM1, CAMK2A, CAP1, CAPZA1, CAST, CAT, CBR1, CCT2, CCT3, CCT5, CCT6A, CCT7, CCT8, CD47, CDC42, CFAP91, CFB, CFL1, CHD9, CNRIP1, COPS7A, COPS7B, CPPED1, CYB5R3, DBI, DCTN2, DDT, DIAPH1, DMTN, DNAJA4, DNAJB1, DNAJB2, DNPEP, EIF3J, EIF5A, ENO1, EPB41, EPB42, FBXO7, FLNA, FLOT1, GAPDH, GCLC, GDI2, GFUS, GLO1, GLOD4, GLRX3, GOT1, GPI, GRIK2, GSR, GSTO1, GYPC, HAGH, HBA1, HBB, HBD, HBG1, HBQ1, HDGF, HEBP1, HMBS, HNRNPK, HSP90AA1, HSP90B1, HSPA1B, HSPA8, IPO5, ITIH1, ITIH2, KPNB1, LASP1, LDHA, LDHB, LTA4H, LXN, MDH1, MED12, MPP1, MPST, MTAP, MTPN, NANS, NME1, NME2, NSFL1C, OXSR1, PA2G4, PARK7, PDCD6IP, PFDN5, PFKL, PGAM4, PGD, PGK1, PGM2, PHGDH, PHPT1, PIP4K2A, PITPNA, PNP, PPIA, PPP2R1A, PRDX1, PRDX2, PRDX6, PRPS1, PSMA1, PSMA3, PSMA4, PSMA5, PSMA6, PSMA7, PSMB1, PSMB5, PSMB6, PSMB7, PSMC1, PSMC3, PSMC4, PSMD1, PSMD10, PSMD13, PSMD9, PSME1, PSME2, PSMF1, PTPA, PURA, QKI, RAC1, RAD23B, RAN, RANBP1, RAP1A, RDX, RGS10, RNF123, RPE, S100A4, S100A6, SELENBP1, SERPINA1, SERPINA3, SGTA, SKP1, SLC2A1, SLC4A1, SNCA, SOD1, SORD, SPTA1, SPTB, ST13, STIP1, STOM, TALDO1, TBCA, TCP1, TECTA, TGM2, TKFC, TMOD1, TPI1, TPM1, TPM3, TXN, TXNRD1, UBA52, UBE2D2, UBE2L3, UBE2N, UCHL3, UGP2, USP14, VCP, YWHAB, YWHAE, YWHAG, YWHAZ, ZBTB11, ZNF337
Column: mmc11.xlsx-Site_quant-Gene_name
Caption: Supplemental Dataset 11

Genes (481): AAK1, AAMDC, ABCB6, ABCC4, ABCF1, ABLIM3, ABRAXAS2, ACIN1, ACLY, ACSS2, ACTG1, ADD1, ADD2, ADD3, ADGRV1, ADRA2A, AFDN, AGFG1, AHSP, AKAP19, ALAD, ALDOA, AMBRA1, AMPD2, ANK1, ANKRD54, ANKS1A, ANP32B, APBB1IP, APEH, APOA2, APOB, APOC4, APOE, APOL1, APRT, ARFGAP1, ARHGAP1, ARHGAP17, ARHGAP23, ARHGEF12, ARK2N, ASAP1, ASPSCR1, ATG2A, ATG9A, ATIC, ATP11C, ATP2B2, BABAM1, BAD, BAG6, BCKDHA, BCLAF1, BIN2, BLVRB, BNIP3, C2CD2L, C2CD5, C4A, C9orf40, CA1, CA2, CA3, CALCOCO1, CALM1, CAND1, CANX, CAPNS1, CARHSP1, CAST, CAT, CBX3, CCDC39, CCNL1, CCNY, CCRL2, CCS, CCT3, CCT6A, CD2AP, CD44, CD99, CFL1, CHST4, CIAPIN1, CLNS1A, CLTC, CNP, COASY, CORO7, CPNE3, CRLF3, CSMD2, CSNK1A1, CSNK1G1, CSNK1G3, CTNNB1, CTPS1, CTTN, CYB5R3, CYBRD1, DBNL, DCAF11, DCAF6, DCAF8, DCX, DDI2, DDX39B, DENND1A, DENR, DIAPH1, DIS3L2, DMTN, DNAJB6, DNAJC17, DNAJC6, DNPH1, DOCK8, DTD1, DYRK1B, EEF1D, EHBP1L1, EIF2B5, EIF3J, EIF4A1, EIF4B, EIF4G1, EIF5, EIF5A2, EPB41, EPB41L2, EPB42, EPN1, EPS15, EPS15L1, ERMAP, ERP44, EXOG, F11R, FAF1, FAM114A2, FAM117A, FAM234A, FASN, FBXO4, FCHO2, FGA, FGD2, FH, FHOD1, FKBP15, FKBP4, FLCN, FN3K, FRMD4A, FSCN1, FTH1, GAB1, GAPDH, GAPVD1, GBF1, GCN1, GGA3, GJB1, GLIPR2, GMPR2, GMPS, GNL1, GPHN, GPI, GSK3A, GSTO1, GYPC, HBA1, HBB, HBD, HBG1, HDAC9, HDGF, HECTD4, HEMGN, HMBS, HNRNPA1L2, HNRNPA3, HNRNPD, HNRNPH2, HSF1, HSP90AA1, HSP90AB1, HSPA1B, HSPA4, HSPB1, HSPBP1, HSPH1, HUWE1, INPP5D, IQGAP2, ISCU, JPT1, KANK4, KATNA1, KATNB1, KEL, KHDC4, KIF5B, KIF5C, KLC3, KLC4, KNG1, KPNA3, KPNA4, L1TD1, LARP4, LASP1, LCP1, LIPK, LMNTD1, LPIN2, LSM14A, LXN, MAGED2, MAP2K2, MAP3K7, MAP4K4, MARCKSL1, MARK2, MARK3, MARVELD2, MATR3, MBOAT2, MDH1, METAP2, MICAL3, MICALL2, MKI67, MTMR2, MTNAP1, MTPN, MTSS1, MVD, MYH10, MYH9, MYLK, MYO18A, MYO9B, NCAPD2, NCAPH, NDE1, NEDD4L, NFIA, NME1, NOAZFP, NRBP1, NRDC, NSF, NUP214, OGFR, OPTN, OSBP2, OSTF1, OXSR1, PA2G4, PABIR1, PABIR2, PAK2, PALLD, PANK2, PARS2, PAXX, PCBP2, PCDHB14, PCNA, PCNP, PCSK9, PCTP, PDAP1, PDCD5, PDHA1, PEA15, PFDN4, PFKL, PGAM2, PGD, PGM2, PGM2L1, PGM5, PGRMC1, PHACTR4, PHGDH, PHKB, PI4K2A, PIEZO1, PKN1, PLEKHF2, PLEKHG2, PLG, PML, PNPO, PPME1, PPP1R7, PPP2CA, PRDX2, PRDX6, PRKAR2A, PRKAR2B, PRKCD, PRPSAP2, PSENEN, PSMA3, PSMA5, PSMC1, PSMC5, PSMC6, PSMD1, PSMD11, PSMD2, PSMD4, PSMF1, PSMG1, PTGES3, PTPMT1, PTPN7, PTS, RAB1A, RAB3IL1, RAB8A, RABEP1, RAD23A, RAD23B, RAN, RANBP3, RAPGEF2, RBM15B, RBM39, REPS1, REXO2, RIC8A, RILP, RNF123, RNF25, RNH1, RNPS1, ROCK1, ROM1, RPL34, RPLP1, RPS6, RPS6KA3, RPTOR, S100A4, S100A6, S100A9, SAAL1, SACK1H, SCAMP2, SCAMP3, SCAMP4, SCFD1, SCRN2, SEC14L4, SEC61B, SEC62, SELENBP1, SELENOP, SERINC1, SERPINA1, SERPINC1, SFT2D2, SGTA, SH3BGRL, SH3GL1, SHC1, SIRT2, SKIC2, SKIL, SKP1, SLC12A7, SLC14A1, SLC29A1, SLC2A1, SLC43A1, SLC43A2, SLC4A1, SMARCC2, SMIM1, SNAP23, SNCB, SNX22, SOX13, SPAG9, SPEN, SPP2, SPTA1, SPTB, SPTBN1, SQSTM1, SRCAP, SRI, SRRM1, SRRM2, SRSF2, SSB, SSH3, ST13, STK11, STK24, STMN1, STOM, STX4, STX7, SUMO4, SVIP, SYNJ1, TAB3, TAGLN2, TALDO1, TAOK3, TBC1D10B, TCEA1, TCP1, TGM2, THRAP3, TIMM8A, TLN2, TMBIM1, TMC6, TMC8, TMCC2, TMEM237, TMEM63B, TMX1, TNS1, TOM1, TP53I11, TPI1, TRA2B, TRAPPC12, TRDN, TSC22D2, TSC22D4, TTLL12, TXNL1, UBA1, UBAC1, UBE2O, UBE2V1, UBE4B, UBR4, UCHL3, UPF3B, UROD, USP15, USP24, USP5, USP9X, VAMP3, VASP, VCP, VCPIP1, VPS37A, VPS4A, WDR26, WDR4, WDR44, WDR77, WDR81, WNK1, WRNIP1, XBP1, XK, YARS1, YBX1, YBX3, YOD1, YWHAE, YWHAZ, ZC3HAV1, ZFYVE19, ZNF524, ZZEF1
Column: mmc5.xlsx-Site_quant-Gene_name
Caption: Supplemental Dataset 5

Genes (237): ACLY, ACOT7, ACP1, ACTG1, ACYP1, ADD1, ADSL, AGO2, AHCY, AK1, AKR1C3, AKR7L, ALAD, ALDH16A1, ALDH1A1, ALDOA, ALDOC, AMPD3, ANK1, ANKFY1, ANXA1, ANXA7, APOA1, APOA2, APOB, APOC1, APOC2, APOC4, APOE, APOL1, ARHGDIA, ATIC, ATP1A3, ATP6V1E2, BAG1, BLK, BLMH, BLVRA, BLVRB, BOLA2, BPGM, BPNT1, BROX, C3, CA1, CA2, CA3, CAND1, CAPN1, CARS1, CAST, CAT, CAVIN4, CBR1, CCDC63, CCT2, CCT5, CCT6A, CCT7, CCT8, CDC45, CENPE, CFB, CFL1, CLIC1, CMBL, COPS5, CYB5R3, DBI, DCTN1, DDI1, DDT, DLGAP2, DNAJA4, DNAJB1, DNAJB2, EIF1AX, EIF4A1, EIF5, ENO1, EP400, EPB41, EPB42, ERI3, FASN, FKBP1A, FLOT1, FOXO6, GAPDH, GCLC, GCLM, GDI1, GDI2, GFUS, GLO1, GMPR, GPI, GSTO1, H4C7, HAGH, HBA1, HBB, HBD, HBG1, HMBS, HNRNPA2B1, HPRT1, HSP90AA1, HSPA1B, HSPA4, HSPA8, HYPK, IFT81, ITIH1, ITIH2, KNG1, LANCL1, LCP1, LDHA, LDHB, LTA4H, MAPDA, MAPRE1, MDH1, MPP1, MPST, MSN, MTPN, MTURN, MYH9, MYO1F, NAA35, NAA50, NANS, NAPA, NEDD8, NFE2L2, NME2, OAT, OXSR1, PAFAH1B1, PAFAH1B2, PAK1, PARK7, PCMT1, PDCD6IP, PEBP1, PEPD, PFKL, PFKM, PGAM1, PGD, PGK1, PGM2, PGP, PIP4K2A, PITPNA, PKLR, PON1, PPIA, PPP2R1A, PRDX1, PRDX2, PRDX6, PRPS1, PRPSAP2, PSMA1, PSMA2, PSMA3, PSMA4, PSMA5, PSMA6, PSMB1, PSMB2, PSMB3, PSMB5, PSMD1, PSME1, PSMF1, PTGES3, PTPA, RAB1B, RAB5B, RAB5C, RAB6B, RAD51AP2, RAN, RPS12, RTCA, RUVBL2, S100A12, S100A4, S100A6, SAA4, SELENBP1, SERPINA1, SERPINB1, SGTA, SLC2A1, SLC4A1, SLIT2, SMC2, SNCA, SOD1, SPTA1, SPTB, STAMBP, STIP1, TAGLN2, TALDO1, TATDN1, TCP1, TGM2, TKFC, TKT, TPI1, TPM1, TPM3, TSNAX, TXN, UBA1, UBA52, UBE2L3, UBE2V1, UGP2, UPF3B, UROD, UROS, USP5, USP7, VCP, XPNPEP1, XPO1, XPO7, YOD1, YWHAE, YY1
Column: mmc9.xlsx-Site_quant-Gene_name
Caption: Supplemental Dataset 9

Genes (2351): A1BG, A2M, AAGAB, AAK1, AAMDC, AARS1, AARSD1, AASDHPPT, ABCA12, ABCB6, ABCC4, ABCE1, ABCF1, ABCG2, ABHD14B, ABI1, ABLIM2, ABRAXAS2, ACAP2, ACAT2, ACBD6, ACHE, ACIN1, ACLY, ACO1, ACOT7, ACP1, ACSL3, ACSL4, ACSL5, ACSL6, ACSS2, ACTA1, ACTBL2, ACTG1, ACTN1, ACTN3, ACTN4, ACTR10, ACTR1A, ACTR1B, ACTR2, ACTR3, ACY1, ADA, ADA2, ADD1, ADD2, ADD3, ADH1B, ADH5, ADISSP, ADK, ADO, ADPRHL1, ADPRS, ADRM1, ADSL, AFM, AGFG1, AGFG2, AGL, AGO2, AGO3, AGT, AHCY, AHI1, AHSA1, AHSG, AHSP, AIDA, AIFM1, AK1, AKAP19, AKAP7, AKR1A1, AKR1C1, AKR1C3, AKR7A2, AKT1S1, AKT3, ALAD, ALDH16A1, ALDH1A1, ALDH1L1, ALDH9A1, ALDOA, ALDOC, AMBP, AMBRA1, AMDHD2, AMPD2, AMPD3, ANAPC4, ANK1, ANK2, ANK3, ANKFY1, ANKRD13A, ANKRD28, ANKRD34C, ANKRD49, ANKRD54, ANKS1A, ANP32A, ANP32B, ANXA1, ANXA11, ANXA2, ANXA5, ANXA6, ANXA7, AP1B1, AP1G1, AP1G2, AP1M1, AP1S1, AP1S2, AP2A1, AP2A2, AP2B1, AP2M1, AP2S1, AP3D1, AP3M1, AP3S1, AP4E1, AP4S1, APBB1IP, APCS, APEH, APIP, APMAP, APOA1, APOA2, APOA4, APOA5, APOB, APOBEC2, APOBEC3A, APOC1, APOC2, APOC3, APOC4, APOD, APOE, APOL1, APOL3, APOM, APP, APRT, ARAF, ARCN1, ARF1, ARF4, ARF5, ARF6, ARFGAP1, ARFGAP3, ARFIP1, ARG1, ARHGAP1, ARHGAP17, ARHGAP18, ARHGDIA, ARHGDIB, ARHGEF7, ARIH1, ARIH2, ARL15, ARL3, ARMC8, ARMCX3, ARPC1A, ARPC1B, ARPC2, ARPC3, ARPC4, ARPC5, ARPC5L, ARRB1, ARRB2, ART4, ASAP1, ASL, ASMTL, ASPSCR1, ATE1, ATG16L1, ATG2A, ATG3, ATG4A, ATG4B, ATG5, ATG7, ATIC, ATL3, ATP1A1, ATP2B1, ATP2B4, ATP5F1B, ATP6AP1, ATP6V0D1, ATP6V1A, ATP6V1B2, ATP6V1C1, ATP6V1D, ATP6V1E1, ATP6V1F, ATP6V1G1, ATP6V1H, ATP7A, ATPAF2, ATRIP, ATXN3, AVEN, AZGP1, AZU1, BABAM1, BABAM2, BAD, BAG1, BAG2, BAG5, BAG6, BANF1, BAZ1B, BCAM, BCAS3, BCCIP, BCKDHA, BCL2L1, BDP1, BECN1, BEST3, BID, BIN2, BLMH, BLVRA, BLVRB, BMP2K, BNIP1, BOLA2, BPGM, BPNT1, BRAF, BRCC3, BRD10, BRI3, BRK1, BROX, BSDC1, BSG, BTF3, BTF3L4, BUD31, C11orf68, C1QA, C1QB, C1QC, C1R, C1S, C1orf198, C2, C2CD2L, C2CD5, C3, C4A, C4B, C4BPA, C4BPB, C5, C6, C7, C7orf25, C8A, C8B, C8G, C9, C9orf40, CA1, CA2, CA3, CA8, CAB39, CAD, CALCOCO1, CALM1, CALR, CALU, CAMK1, CAND1, CANX, CAP1, CAPN1, CAPN2, CAPN7, CAPNS1, CAPZA1, CAPZA2, CAPZB, CARD16, CARD8, CARHSP1, CARM1, CARS1, CASP14, CASP3, CASP6, CASP8, CAST, CASTOR2, CAT, CAVIN2, CBR1, CBX3, CC2D1A, CC2D1B, CCDC117, CCDC124, CCDC187, CCDC43, CCDC6, CCDC88A, CCDC9, CCL19, CCL4, CCN1, CCNDBP1, CCNY, CCS, CCT2, CCT3, CCT4, CCT5, CCT6A, CCT7, CCT8, CCZ1, CD2AP, CD44, CD47, CD55, CD58, CD59, CD5L, CD99, CDC16, CDC23, CDC34, CDC37, CDC42, CDC50A, CDC5L, CDK2, CDK6, CDKN1B, CDKN2C, CDKN2D, CDSN, CELF1, CELF2, CENPA, CEP76, CERT1, CETN1, CETN2, CETN3, CETP, CFAP161, CFB, CFH, CFHR1, CFL1, CHAC2, CHD1, CHERP, CHID1, CHMP1A, CHMP1B, CHMP2A, CHMP3, CHMP4A, CHMP4B, CHMP5, CHMP6, CHORDC1, CIAO1, CIAO2A, CIAPIN1, CIB1, CIRBP, CISD2, CKAP5, CLDN1, CLEC16A, CLIC1, CLIC2, CLIC4, CLINT1, CLIP1, CLK3, CLNS1A, CLTA, CLTB, CLTC, CLTCL1, CLU, CMBL, CMPK1, CMPK2, CMYA5, CNBP, CNDP2, CNN2, CNNM1, CNOT1, CNOT12, CNOT3, CNOT4, CNOT8, CNP, CNPY2, CNRIP1, COASY, COL10A1, COMMD4, COMMD6, COMT, COPB1, COPB2, COPE, COPG1, COPS2, COPS3, COPS4, COPS5, COPS6, COPS7A, COPS7B, COPS8, COPZ1, CORO1A, CORO1B, CORO1C, CORO7, CP, CPN1, CPN2, CPNE1, CPNE3, CPO, CPPED1, CPSF2, CPSF3, CR1, CRADD, CRBN, CRK, CRKL, CRLF3, CRPPA, CRYL1, CRYM, CRYZL1, CS, CSE1L, CSNK1A1, CSNK1G1, CSNK2A1, CSNK2A2, CSNK2B, CSTB, CSTF2, CTBP1, CTDSP1, CTH, CTIF, CTPS1, CTPS2, CTR9, CTSE, CTTN, CUL1, CUL2, CUL3, CUL4A, CUL4B, CUL5, CUTA, CXorf38, CYB5A, CYB5R3, CYFIP1, CYP19A1, CYP24A1, CYRIB, CYTH1, CZIB, DAAM1, DARS1, DAZAP1, DBNL, DBR1, DBT, DCAF11, DCAF6, DCAF7, DCAF8, DCD, DCPH1, DCPS, DCTN1, DCTN2, DCTN3, DCTN4, DCTN5, DCTN6, DCTPP1, DCUN1D1, DCXR, DDB1, DDHD2, DDI1, DDI2, DDT, DDX1, DDX17, DDX19B, DDX23, DDX39B, DDX3Y, DDX5, DDX60, DENND1A, DENR, DERA, DFFA, DGKA, DHRS11, DHX15, DHX29, DHX36, DHX57, DHX9, DIAPH1, DIP2B, DIS3, DIS3L2, DKC1, DLG1, DMTN, DNA2, DNAJA2, DNAJA4, DNAJB1, DNAJB11, DNAJB2, DNAJB4, DNAJB6, DNAJC13, DNAJC17, DNAJC2, DNAJC6, DNAJC7, DNAJC9, DNM1L, DNM2, DNM3, DNPEP, DNPH1, DOHH, DPCD, DPH2, DPH3, DPH7, DPP3, DPP9, DPYSL2, DR1, DRAP1, DRG1, DRG2, DSC1, DSC2, DSG1, DSP, DSTN, DTYMK, DUSP12, DUSP23, DYNC1I2, EBNA1BP2, ECHDC1, ECM1, ECPAS, EDC4, EDF1, EEA1, EEF1AKMT1, EEF1B2, EEF1D, EEF1G, EEF2, EEFSEC, EFHD1, EFHD2, EFTUD2, EHBP1L1, EHD1, EHD3, EHD4, EIF1AX, EIF1AY, EIF2B1, EIF2B2, EIF2B3, EIF2B4, EIF2B5, EIF2D, EIF2S1, EIF2S2, EIF2S3, EIF3A, EIF3B, EIF3C, EIF3D, EIF3E, EIF3F, EIF3G, EIF3H, EIF3I, EIF3J, EIF3K, EIF3L, EIF3M, EIF4A1, EIF4A2, EIF4A3, EIF4B, EIF4E, EIF4G1, EIF5, EIF5A, EIF6, ELAVL1, ELF1, ELOB, ELOC, ELP1, EMC8, EMD, EML2, ENDOD1, ENO1, ENO2, ENOPH1, ENOSF1, EPB41, EPB41L2, EPB42, EPHX1, EPM2A, EPN1, EPN2, EPRS1, EPS15, EPS15L1, ERBB2, ERBIN, ERI3, ERMAP, ERP29, ERP44, ESD, ESYT2, ETF1, EXOSC1, EXOSC3, EXOSC6, EXOSC9, EZR, F11, F2, F8A1, FADD, FAF1, FAH, FAM114A2, FAM131B, FAM50A, FAM91A1, FARSA, FARSB, FASN, FBXO22, FBXO4, FBXO7, FCHO2, FCN1, FCSK, FDPS, FEN1, FERMT3, FGA, FGB, FGG, FGGY, FH, FHIP2A, FHIT, FHOD1, FIBP, FIS1, FKBP1A, FKBP4, FKBP5, FKBPL, FLAD1, FLNA, FLOT1, FLOT2, FN1, FN3K, FN3KRP, FNBP1L, FNTA, FNTB, FOCAD, FOXO3, FRMD3, FRMD4A, FSAF1, FSCN1, FTH1, FTL, FTO, FUBP1, FUS, G3BP1, G3BP2, G6PD, GABARAPL2, GAK, GALE, GALK1, GALT, GANAB, GAPDH, GAPVD1, GAR1, GARS1, GART, GATD1, GBE1, GBP2, GC, GCA, GCC2, GCFC2, GCG, GCH1, GCLC, GCLM, GDA, GDAP2, GDE1, GDI1, GDI2, GEMIN5, GET3, GET4, GFUS, GGA1, GGA3, GGACT, GGCT, GGPS1, GID8, GINS1, GINS2, GINS3, GINS4, GIPC2, GIT1, GLIPR2, GLMN, GLO1, GLOD4, GLRX, GLRX3, GLS, GLUD1, GLUL, GMDS, GMFB, GMFG, GMPPA, GMPPB, GMPR, GMPR2, GMPS, GNAI2, GNAS, GNB1, GNB2, GNB4, GNG2, GNL1, GNPDA1, GNPDA2, GOLGA4, GOLPH3, GORASP2, GOT1, GP2, GPCPD1, GPHN, GPI, GPS1, GPT, GPX1, GPX4, GRB2, GRHPR, GRK6, GRWD1, GSDMD, GSKIP, GSPT1, GSR, GSS, GSTM2, GSTM3, GSTO1, GSTP1, GTPBP1, GTPBP4, GUK1, GUSB, GYG1, GYPC, GYS1, H1-0, H1-2, H2AC21, H2BC13, H2BC14, H2BC21, H2BC26, H4C1, HABP2, HACD3, HACE1, HAGH, HARS1, HAT1, HBA1, HBB, HBD, HBG1, HBG2, HBM, HBQ1, HBS1L, HBZ, HCFC1, HCLS1, HDAC1, HDAC2, HDAC6, HDDC2, HDDC3, HDGF, HDHD2, HEBP1, HEBP2, HECTD3, HECTD4, HELZ, HEMGN, HEXIM2, HGH1, HGS, HINT1, HINT3, HK1, HM13, HMBS, HMGB1, HMGB2, HMGB3, HMGN5, HNRNPA1, HNRNPA1L2, HNRNPA2B1, HNRNPA3, HNRNPAB, HNRNPC, HNRNPCL4, HNRNPD, HNRNPF, HNRNPH1, HNRNPH3, HNRNPK, HNRNPL, HNRNPM, HNRNPR, HNRNPUL1, HP, HPCAL1, HPR, HPRT1, HPS5, HPX, HRAS, HRG, HS1BP3, HSD17B12, HSP90AA1, HSP90AB1, HSP90B1, HSPA14, HSPA1A, HSPA1B, HSPA1L, HSPA2, HSPA4, HSPA4L, HSPA5, HSPA6, HSPA8, HSPB1, HSPBP1, HSPD1, HSPE1, HSPH1, HTATIP2, HTATSF1, HTT, HUWE1, HYOU1, HYPK, IAH1, ICAM4, IDE, IDH1, IFI35, IFIT5, IGBP1, IGFALS, IGLL5, IKBKG, IL18, ILF2, ILF3, IMPA1, IMPACT, INF2, ING5, INPP5B, INPP5D, IP6K1, IPO11, IPO13, IPO4, IPO5, IPO7, IPO9, IQGAP1, IQGAP2, IQSEC1, IQSEC2, IRAK4, IREB2, IRF3, IRGQ, ISG15, ISG20, ISLR2, ISOC1, IST1, ISYNA1, ITIH1, ITIH2, ITIH3, ITIH4, ITPA, ITSN1, ITSN2, JCHAIN, JMJD6, JUP, KARS1, KATNAL1, KATNAL2, KATNB1, KBTBD8, KCMF1, KCNAB2, KEL, KHNYN, KHSRP, KIAA0930, KIAA1549, KIF13B, KIF1A, KIF5B, KLC1, KLC3, KLC4, KLHL18, KLKB1, KNG1, KPNA1, KPNA3, KPNA4, KPNA6, KPNB1, KPRP, KRAS, KRI1, KRIT1, KRR1, KRT1, KRT18, KRT6B, KYAT1, L3HYPDH, LACTB2, LAGE3, LAMP1, LAMTOR2, LAMTOR3, LANCL1, LANCL2, LANCL3, LAP3, LARP1, LASP1, LBP, LCMT1, LCMT2, LCP1, LDHA, LDHB, LGALS1, LGALS3, LGALS8, LGALS9, LIMA1, LIMS1, LIN7C, LMAN1, LMAN2, LMNA, LPA, LPIN2, LRG1, LRR1, LRRC20, LRRC40, LRRC47, LRRC57, LRRC59, LRRFIP2, LRSAM1, LSM14A, LSM2, LSM3, LSM4, LSM6, LSM7, LSM8, LTA4H, LTF, LUM, LXN, LYPLA1, LYPLA2, LYZ, LZIC, LZTFL1, MAD1L1, MAEA, MAF1, MAGOH, MAN2C1, MAP1S, MAP2K1, MAP2K2, MAP2K3, MAP2K4, MAP3K7, MAP4K4, MAP4K5, MAPK1, MAPK1IP1L, MAPK3, MAPK7, MAPK9, MAPKAPK5, MAPRE1, MARCKSL1, MARK2, MARK3, MAS1, MASP1, MAT2A, MAT2B, MAVS, MBLAC2, MBNL2, MBP, MCM10, MCM2, MCM3, MCM4, MCM5, MCM6, MCM7, MCMBP, MCTS1, MDC1, MDH1, MDH2, MDM2, MDP1, MEA1, MED11, MED17, MED18, MED21, MED6, METAP1, METAP2, METTL26, MIB1, MICAL3, MICALL2, MIEN1, MIF, MINDY3, MINK1, MINPP1, MKI67, MKRN1, MLST8, MMS19, MOB1A, MOB2, MOB4, MOCS3, MON1A, MORN1, MPDU1, MPHOSPH10, MPO, MPP1, MPP7, MPST, MRE11, MRI1, MSH6, MSN, MSR1, MSTO1, MT-ATP6, MTAP, MTHFD1, MTM1, MTMR1, MTMR12, MTMR2, MTNAP1, MTOR, MTPN, MTURN, MUS81, MVD, MVP, MYCBP, MYF6, MYG1, MYH10, MYH14, MYH9, MYL1, MYL12A, MYL4, MYL6, MYLK, MYO18A, MYO1C, NAA10, NAA15, NAA16, NAA20, NAA25, NAA50, NAB2, NACA, NADK2, NADSYN1, NAE1, NAGK, NAMPT, NANS, NAP1L1, NAP1L4, NAP1L5, NAPA, NAPB, NAPG, NAPRT, NARS1, NASP, NAXD, NAXE, NCAPD2, NCAPG, NCAPH, NCBP1, NCBP2, NCEH1, NCK1, NCKAP1L, NCS1, NDC80, NDE1, NDEL1, NECAP1, NECAP2, NECTIN1, NEDD4, NEDD4L, NEDD8, NEK9, NENF, NF2, NFE2, NFIA, NFKB1, NFX1, NGLY1, NHERF1, NHLRC2, NIBAN2, NIF3L1, NIN, NISCH, NIT1, NLE1, NMD3, NME1, NME2, NME7, NMI, NMNAT3, NMT1, NOAZFP, NONO, NOP2, NOP56, NOP58, NPEPL1, NPEPPS, NPL, NPLOC4, NPRL2, NPTN, NQO2, NR2C2AP, NR2E3, NRAS, NRBF2, NRBP1, NRDC, NSF, NSFL1C, NT5C2, NT5C3A, NUBP1, NUBP2, NUCB1, NUCB2, NUCKS1, NUDC, NUDCD1, NUDCD2, NUDCD3, NUDT1, NUDT12, NUDT16, NUDT2, NUDT4, NUDT5, NUF2, NUMA1, NUP153, NUP155, NUP214, NUP43, NUP50, NUP54, NUP58, NUP62, NUP93, NUTF2, NXNL1, OARD1, OAT, OGFOD2, OGFR, OGT, OLA1, OPLAH, OPTN, OR6C75, OSBP, OSBP2, OSBPL11, OSBPL1A, OSBPL3, OSBPL9, OSGEP, OSTF1, OTUB1, OTUD6B, OTULIN, OXSR1, P4HB, PA2G4, PAAF1, PABIR1, PABIR2, PABPC1, PABPC3, PABPC4, PABPN1, PACS1, PACSIN2, PAFAH1B1, PAFAH1B2, PAFAH1B3, PAGE2, PAICS, PAIP1, PAK1, PAK2, PANK1, PANK2, PARG, PARK7, PARP10, PAXX, PBK, PCBD1, PCBD2, PCBP1, PCBP2, PCBP3, PCK2, PCMT1, PCNP, PCTP, PCYOX1, PCYT2, PDAP1, PDCD10, PDCD5, PDCD6, PDCD6IP, PDCL3, PDE12, PDF, PDIA3, PDIA4, PDIA6, PDLIM1, PDX1, PDXK, PDXP, PEA15, PEBP1, PEF1, PEPC, PEPD, PES1, PEX11A, PEX19, PEX6, PF4, PF4V1, PFAS, PFDN1, PFDN2, PFDN4, PFDN5, PFDN6, PFKL, PFKM, PFKP, PFN1, PGAM1, PGAM4, PGD, PGGT1B, PGK1, PGLS, PGM1, PGM2, PGM2L1, PGP, PGRMC1, PGRMC2, PHACTR4, PHAF1, PHAX, PHB1, PHKA2, PHKB, PHKG2, PHPT1, PHYKPL, PI4K2A, PICALM, PIEZO1, PIK3AP1, PIK3C3, PIK3CA, PIK3CB, PIK3R1, PIK3R4, PIN1, PIN4, PIP, PIP4K2A, PIP4K2B, PIP4K2C, PIP5K1A, PIP5K1C, PIR, PITHD1, PITPNA, PITPNB, PKLR, PKM, PKN1, PLA2G4A, PLAA, PLAAT2, PLCB3, PLCG1, PLCG2, PLEKHF1, PLEKHF2, PLG, PLIN3, PLPBP, PLRG1, PLS1, PLTP, PLVAP, PMFBP1, PML, PMM2, PNKP, PNP, PNPO, POLR1C, POLR2A, POLR2B, POLR2C, POLR2E, POLR2F, POLR2G, POLR2H, POLR2I, POLR2J, POLR2L, POMP, POMT2, PON1, POP1, PPA1, PPAT, PPBP, PPCDC, PPCS, PPEF1, PPIA, PPIB, PPIE, PPIL3, PPIL4, PPIP5K2, PPM1A, PPM1B, PPM1F, PPME1, PPP1CA, PPP1CB, PPP1CC, PPP1R11, PPP1R21, PPP1R7, PPP2CA, PPP2CB, PPP2R1A, PPP2R1B, PPP2R2A, PPP2R5A, PPP2R5B, PPP2R5D, PPP3CA, PPP3R1, PPP4C, PPP5C, PPP6C, PPP6R1, PPP6R2, PPP6R3, PRDX1, PRDX2, PRDX4, PRDX5, PRDX6, PREP, PRG4, PRH1, PRICKLE2, PRKAA1, PRKACA, PRKACB, PRKAG1, PRKAR1A, PRKAR1B, PRKAR2A, PRKAR2B, PRKCA, PRKCB, PRKCI, PRKCSH, PRKDC, PRKG1, PRMT1, PRMT5, PROC, PROS1, PRPF19, PRPF4, PRPF8, PRPS1, PRPS2, PRPSAP1, PRPSAP2, PRRC1, PRUNE1, PRXL2B, PSAP, PSD, PSMA1, PSMA2, PSMA3, PSMA4, PSMA5, PSMA6, PSMA7, PSMB1, PSMB10, PSMB2, PSMB3, PSMB4, PSMB5, PSMB6, PSMB7, PSMB8, PSMC1, PSMC2, PSMC3, PSMC4, PSMC5, PSMC6, PSMD1, PSMD10, PSMD11, PSMD12, PSMD13, PSMD14, PSMD2, PSMD3, PSMD4, PSMD5, PSMD6, PSMD7, PSMD8, PSMD9, PSME1, PSME2, PSME4, PSMF1, PSMG1, PSMG2, PSMG4, PSPH, PTBP1, PTER, PTGES3, PTPA, PTPN11, PTPN2, PTPN23, PTPN7, PTRH2, PTRHD1, PTS, PURA, PURB, PUS10, PWP1, PYCR3, PYGB, PYGL, PYM1, QNG1, QPRT, QTRT1, QTRT2, RAB10, RAB11A, RAB14, RAB18, RAB1A, RAB1B, RAB21, RAB23, RAB2A, RAB2B, RAB35, RAB3GAP1, RAB3GAP2, RAB3IL1, RAB4B, RAB5A, RAB5B, RAB5C, RAB6A, RAB6B, RAB6C, RAB7A, RAB8A, RAB8B, RABEP1, RABEP2, RABGAP1L, RABGEF1, RABGGTA, RABGGTB, RABL6, RAC1, RACK1, RAD23A, RAD23B, RAD50, RAD51, RALA, RALBP1, RAN, RANBP1, RANBP10, RANBP3, RANGAP1, RANGRF, RAP1A, RAP1B, RAP1GDS1, RAP2A, RAP2B, RAP2C, RAPGEF2, RARRES2, RARS1, RBBP7, RBKS, RBM22, RBM25, RBM3, RBM34, RBM8A, RBMX, RBSN, RBX1, RDX, RECQL, REEP5, REL, RELA, RELL1, REPS1, REXO2, RFC1, RFC2, RFC3, RFC4, RFESD, RGS10, RHAG, RHCE, RHOA, RIC8A, RIDA, RIGI, RILP, RIMOC1, RING1, RMC1, RMDN3, RMND5A, RNF114, RNF123, RNF14, RNF213, RNF25, RNF7, RNH1, RNPEP, RO60, ROCK1, ROCK2, RP2, RPA1, RPA3, RPE, RPF1, RPIA, RPL10, RPL10A, RPL12, RPL13, RPL13A, RPL14, RPL15, RPL17, RPL18, RPL19, RPL21, RPL22, RPL23, RPL23A, RPL24, RPL26, RPL26L1, RPL27, RPL27A, RPL28, RPL29, RPL3, RPL30, RPL31, RPL32, RPL34, RPL35, RPL35A, RPL36, RPL36A, RPL36AL, RPL37, RPL38, RPL4, RPL5, RPL6, RPL7, RPL7A, RPL8, RPLP0, RPLP1, RPLP2, RPN1, RPN2, RPRD1B, RPS10, RPS11, RPS12, RPS13, RPS14, RPS15, RPS15A, RPS16, RPS17, RPS18, RPS19, RPS2, RPS20, RPS21, RPS23, RPS24, RPS25, RPS26, RPS27, RPS27A, RPS28, RPS3, RPS3A, RPS4X, RPS6, RPS6KA1, RPS6KA3, RPS6KB1, RPS6KB2, RPS7, RPS8, RPS9, RPSA, RPTOR, RRAGA, RRAGC, RRM1, RRP9, RRS1, RSU1, RTCA, RTCB, RTN1, RTN3, RTN4, RUFY1, RUVBL1, RUVBL2, RWDD1, RWDD4, S100A2, S100A4, S100A6, S100A8, S100A9, SAA4, SACM1L, SAFB, SAR1B, SART1, SBDS, SBSN, SCAMP4, SCFD1, SCFD2, SCIN, SCN4B, SCRN1, SCRN2, SCRN3, SCYL1, SCYL2, SDHA, SDHD, SEC13, SEC14L2, SEC14L4, SEC22B, SEC23A, SEC23B, SEC23IP, SEC24A, SEC24B, SEC24C, SEC31A, SEC61B, SELENBP1, SELENOO, SELENOP, SEMA7A, SENP8, SEPSECS, SEPTIN11, SEPTIN6, SEPTIN7, SEPTIN8, SERBP1, SERPINA1, SERPINA3, SERPINA4, SERPINA5, SERPINA6, SERPINA7, SERPINB1, SERPINB9, SERPINC1, SERPIND1, SERPINF1, SERPINF2, SERPING1, SERPINH1, SESN1, SF1, SF3A3, SF3B3, SF3B4, SF3B5, SFN, SGPL1, SGSM1, SGTA, SH3BGRL, SH3BGRL2, SH3BGRL3, SH3BP5L, SH3GL1, SH3GLB1, SH3GLB2, SH3KBP1, SHC1, SHMT1, SHPK, SIGLECL1, SIRT2, SKA2, SKIC2, SKIC3, SKIC8, SKP1, SLBP, SLC12A7, SLC14A1, SLC25A5, SLC29A1, SLC2A1, SLC35F2, SLC40A1, SLC43A3, SLC44A1, SLC4A1, SLC7A6OS, SLFN14, SLK, SLTM, SMAD2, SMAD4, SMARCA1, SMC1A, SMC2, SMC3, SMC4, SMIM1, SMS, SMYD5, SNAP23, SNAP29, SNCA, SND1, SNF8, SNRNP40, SNRPA, SNRPA1, SNRPB2, SNRPC, SNRPD1, SNRPD2, SNRPE, SNRPF, SNRPG, SNU13, SNX12, SNX15, SNX2, SNX22, SNX3, SNX5, SNX6, SNX8, SNX9, SOD1, SORD, SOX6, SP100, SPAG9, SPART, SPC25, SPTA1, SPTAN1, SPTB, SPTBN1, SPTBN2, SPTBN4, SQSTM1, SRCAP, SRGAP2, SRI, SRM, SRP14, SRP19, SRP54, SRP68, SRP72, SRP9, SRRT, SRSF1, SRSF12, SRSF4, SRXN1, SSB, SSH3, SSNA1, ST13, STAM, STAM2, STAMBP, STAT1, STAT2, STAT3, STAT5A, STAT5B, STAT6, STIP1, STK10, STK11, STK11IP, STK24, STK26, STK3, STK36, STK38, STK38L, STMN1, STMN2, STOM, STRAP, STUB1, STX10, STX12, STX2, STX4, STX5, STX6, STX7, STXBP2, STXBP3, STXBP4, SUB1, SUCLG2, SUGT1, SUMO4, SUPT4H1, SUPT5H, SVIP, SWAP70, SYAP1, SYCE3, SYK, SYN2, SYNCRIP, SYNGR2, SYNJ1, TAB1, TAB3, TAF10, TAF15, TAGLN2, TALDO1, TAMALIN, TANGO2, TAOK3, TAP2, TARDBP, TARS1, TBC1D13, TBC1D15, TBC1D17, TBC1D22A, TBC1D24, TBC1D5, TBCA, TBCB, TBCC, TBCD, TBCEL, TBL3, TCEA1, TCP1, TEPSIN, TES, TESC, TEX36, TF, TFG, TGM2, THEM6, THG1L, THOC2, THOP1, THTPA, TIA1, TIMM13, TIMM8A, TIMM9, TIPRL, TKFC, TKT, TLCD4, TLN1, TLN2, TMBIM1, TMCC2, TMED10, TMED2, TMED4, TMED8, TMED9, TMEM237, TMOD1, TMOD3, TMPO, TMT1A, TMX4, TNC, TNPO1, TNPO2, TNPO3, TNS1, TOLLIP, TOM1, TOM1L2, TOP2A, TOR1AIP2, TP53I3, TP53RK, TPD52, TPD52L2, TPI1, TPK1, TPM1, TPM3, TPMT, TPP2, TPRG1L, TPT1, TRA2B, TRADD, TRAF2, TRAF3IP2, TRAFD1, TRAPPC1, TRAPPC2B, TRAPPC3, TRAPPC4, TRAPPC5, TRIM21, TRIM23, TRIM25, TRIM28, TRIM58, TRIM65, TRIP10, TRIP4, TRIR, TRMT1, TRMT61A, TRPM6, TSC22D1, TSC22D2, TSC22D4, TSG101, TSLIG1, TSN, TSNAX, TSPYL1, TSR1, TSR3, TTC1, TTC38, TTC39C, TTC5, TTLL12, TTN, TTPAL, TTR, TUBA1B, TUBA1C, TUBB4B, TUBG2, TUFM, TWF2, TXN, TXNDC17, TXNDC5, TXNL1, TXNRD1, UBA1, UBA2, UBA3, UBA5, UBA6, UBA7, UBAC1, UBAP2L, UBC, UBE2A, UBE2B, UBE2D2, UBE2F, UBE2H, UBE2I, UBE2K, UBE2L3, UBE2M, UBE2N, UBE2O, UBE2R2, UBE2V1, UBE2V2, UBE2Z, UBE3A, UBE3C, UBE4A, UBE4B, UBFD1, UBL4A, UBL7, UBQLN1, UBQLN2, UBQLN4, UBR1, UBR2, UBR3, UBR4, UBR7, UBXN1, UBXN6, UBXN7, UCHL3, UCHL5, UFC1, UFD1, UFM1, UGGT1, UGP2, UIMC1, ULK3, UMAD1, UMPS, UPF3B, URM1, UROD, UROS, USO1, USP11, USP12, USP13, USP14, USP15, USP19, USP24, USP25, USP4, USP47, USP5, USP7, USP9X, USP9Y, UTP11, UTRN, VAC14, VAPA, VARS1, VASP, VAT1, VAV2, VBP1, VCL, VCP, VCPIP1, VIM, VPS13A, VPS13C, VPS25, VPS26A, VPS26B, VPS28, VPS29, VPS33B, VPS35, VPS36, VPS37A, VPS37B, VPS37C, VPS45, VPS4A, VTA1, VTI1A, VTN, VWF, WARS1, WASF2, WBP2, WBP4, WDFY1, WDR1, WDR11, WDR12, WDR20, WDR26, WDR36, WDR37, WDR44, WDR45, WDR48, WDR53, WDR55, WDR70, WDR73, WDR77, WDR81, WDR91, WDSUB1, WIPI1, WIPI2, WNK1, WRAP53, XK, XPNPEP1, XPNPEP3, XPO1, XPO4, XPO7, XPOT, XRCC5, XRN1, XYLB, YARS1, YBX1, YBX3, YIPF6, YKT6, YOD1, YRDC, YWHAB, YWHAE, YWHAG, YWHAH, YWHAQ, YWHAZ, ZC3HAV1, ZC3HAV1L, ZFAND1, ZFYVE19, ZNF2, ZNF428, ZNF593, ZNG1A, ZPR1, ZWILCH, ZZEF1
Column: mmc23.xlsx-Protomics-Unnamed_3
Caption: Supplemental Dataset 23

Paper: PMC7857547 (part 2 of 4)
